Source: Rummagene, which extracts columns of genes from supplementary tables. Genes are given as human symbols even where the study used another organism, and not in the table's order.

Genes (32): RGL3, C19orf38, SPATS2, CDCA7, LAMA5, CIC, PCDHB7, TRIM6, CCDC80, ZSWIM2, IL7R, TMEM109, CDH7, MYRF, PKP2, CTH, DNHD1, HOMEZ, AURKB, PELI3, LILRA5, ZNF473, SKA3, MLC1, ANGEL1, LYST, OBSL1, ITPKB, WDR36, ADAM29, AQP4, ERBB2
Column: yjbm_96_3_367_appendixB.xlsx-Sheet1-Gene_refGene

Paper: PMC10524810
